Paper: PMC9669161
Gene lists read by software from the paper's tables and supplementary files (Rummagene). Names were converted to human gene symbols, whatever the organism studied; row order is not kept.

Column: v1.xml-Table_2-Gene
Genes (5): ATP7B, CHMP4C, CXCR2, PSEN1, ULK1
